Paper: PMC12680638
Gene lists read by software from the paper's tables and supplementary files (Rummagene). Names were converted to human gene symbols, whatever the organism studied; row order is not kept.

Column: 41598_2025_Article_27173.nxml-Table_1-Target_Abbr
Genes (8): PTPN1, GAA, IAPP, GPD2, INSR, IRS1, PPARG, AKT2

Column: 41598_2025_Article_27173.nxml-Table_3-Protein_Name
Genes (10): IAPP, GPD2, SLC2A4, INSR, AKT2, ABCC8, MAPK8, PPARG, GCK, PTPN1

Column: 41598_2025_27173_MOESM3_ESM.docx-0-Target_name
Genes (12): MTNR1B, AKT2, ABCC8, GPD2, GCK, MAPK8, IRS1, INSR, SLC2A4, GAA, IAPP, PTPN1

Column: 41598_2025_27173_MOESM4_ESM.docx-0-Target_abbr
Genes (13): PTPN1, IAPP, GAA, GPD2, SLC2A4, GCK, INSR, ABCC8, MAPK8, PPARG, AKT2, MTNR1B, IRS1

Column: 41598_2025_27173_MOESM6_ESM.docx-0-Target_name
Genes (13): GCK, INSR, MAPK8IP1, MTNR1B, PTPN1, GPD2, IRS1, GAA, IAPP, PPARG, ABCC8, SLC2A4, AKT2
